Paper: PMC12189174
Gene lists read by software from the paper's tables and supplementary files (Rummagene). Names were converted to human gene symbols, whatever the organism studied; row order is not kept.

Column: MNFR-69-e70058-s001.xlsx-Table_4-id
Genes (6): ARHGAP25, ATP6V0D2, GTF2IRD2B, NELL2, ZFP57, ZNG1C
